Paper: PMC13590598
Gene lists read by software from the paper's tables and supplementary files (Rummagene). Names were converted to human gene symbols, whatever the organism studied; row order is not kept.

Column: 43856_2026_1707_MOESM4_ESM.xlsx-Supplementary_Data_1-gene
Genes (234): ABCA1, ABCA7, ABCC9, ABHD17A, ABI3, ACE, ACP2, ADAM10, ADAM17, ADAMTS1, ALDH2, ANGPT4, ANK3, ANKH, AP4M1, APH1B, APOC1, APOE, APP, ARHGAP45, ARIH1, ARL17A, ATXN2, BCAM, BCKDK, BCL3, BIN1, BLNK, BLOC1S3, BTNL2, C16orf95, C1QTNF4, CAMTA2, CARF, CD2AP, CD33, CDK6, CDKN2A, CEACAM19, CEACAM20, CELF1, CFAP119, CKM, CLASRP, CLPTM1, CLU, CNN2, CNPY4, CNTLN, COL4A2, COLEC12, COX7C, CPNE1, CPSF1, CTSB, CTSH, CUX2, CYC1, CYP4V2, DCAKD, DENND1B, DGKQ, DLGAP1, DMRT2, DOC2A, DOCK8, DUSP22, ECHDC3, EED, EFEMP1, EIF6, EML2, EPDR1, EPHA1, EPHX2, EPN2, ERCC1, EVL, EXOC3L2, FAM117B, FAM171A2, FBXO33, FDFT1, FERMT2, FES, FNBP4, FOXF1, FOXF2, FURIN, GEMIN7, GGT7, GIGYF1, GPBP1, GPN3, GPR4, GRK5, GRN, HS3ST1, HS3ST5, HSD3B7, ICA1, IDUA, IFITM1, IFITM3, IGSF23, IL34, INPP5D, ITGA2B, JAZF1, JPH3, KANSL1, KAT8, KCNMB2, KIF1C, KLF16, KLHL24, LACTB, LAMTOR4, LDLR, LRCH1, LY6G5B, MADD, MAF, MAP2K5, MAPT, MARK4, MICB, MINDY2, MOSPD3, MS4A4A, MTFMT, MYBPC3, MYO15A, NAA25, NBEAL1, NCK2, NCR2, NECTIN2, NGEF, NMT1, NOS3, NR2F2, OPA3, PDE3A, PHOSPHO1, PICALM, PLAUR, PLCG2, PLEC, PLEKHA1, PLEKHG1, PLEKHM1, POLR2E, PPP1R37, PRKD3, PSMB8, PSMB9, PTK2B, PTPN11, PTPRD, PTPRJ, PUS1, PVR, RABEP1, RAD51C, RASA1, RASGEF1C, RBCK1, RELB, RIN3, RNF40, RNF43, SACK1E, SCARA3, SEC61G, SEMA3C, SH3PXD2A, SHARPIN, SIGLEC11, SLC24A4, SLC26A1, SLC2A4RG, SLC44A2, SMARCA2, SNX1, SNX31, SORL1, SORT1, SPDYE3, SPI1, SPPL2A, STAG3, STX4, SURF1, TAF6, TAP1, TAS2R60, TLR3, TMEM106B, TMEM116, TNIP1, TOMM40, TP53INP1, TPCN1, TRAPPC6A, TREM2, TREML1, TRIM37, TRIM4, TRIM65, TRPC4AP, TSPAN14, TSPO2, TSPOAP1, TYRP1, UMAD1, USP6NL, VKORC1, WDR12, WDR18, WDR81, WNT3, ZAN, ZAP70, ZBTB12, ZCCHC14, ZNF222, ZNF223, ZNF230, ZNF234, ZNF285, ZNF474, ZNF668, ZYX

Column: 43856_2026_1707_MOESM10_ESM.xlsx-Figure_6A-Gene
Genes (20): ANKH, BIN1, BLNK, CLU, CTSH, DOC2A, ICA1, JAZF1, MAF, NCK2, RASGEF1C, SIGLEC11, SLC2A4RG, SPDYE3, TNIP1, TREM2, TSPOAP1, UMAD1, USP6NL, WNT3

Column: 43856_2026_1707_MOESM10_ESM.xlsx-Figure_6B-Gene
Genes (6): BIN1, CLU, MAF, TNIP1, UMAD1, USP6NL
